Paper: PMC11181778
Source: Rummagene, which extracts columns of genes from supplementary tables. Genes are given as human symbols even where the study used another organism, and not in the table's order.

Column: blc-9-blc220076.nxml-Table_2-Gene
Genes (7): EGFR, ELF3, ERBB3, ERCC2, PPARG, RHOB, TERT

Column: blc-9-blc220076.nxml-Table_3-Gene
Genes (7): CCND1, CDKN1A, ERBB3, GDI2, NFE2L2, TP53, VHL

Column: blc-9-blc220076.nxml-Table_4-Gene
Genes (10): CCND1, CDKN2A, ERBB3, ERCC2, FGFR3, KRAS, MET, PRKCI, RHOB, RXRA

Column: blc-9-blc220076.nxml-Table_5-Gene
Genes (9): CDKN2A, ERBB3, FBXW7, KRAS, MDM2, MDM4, PABPC1, PPARG, ZNF703
